Paper: PMC6053793
Source: Rummagene, which extracts columns of genes from supplementary tables. Genes are given as human symbols even where the study used another organism, and not in the table's order.

Column: 13073_2018_569_MOESM1_ESM.docx-0-Target
Caption: The small molecule inhibitor, ICG-00**1**  Document describing Supplemental Materials and Methods, also including Table S1. and Figures S1-S8. (DOCX 2768 kb)
Genes (9): GAPDH, CCNE2, NR5A2, LEF1, BIRC5, CLDN1, CDH4, SKP2, HELLS

Column: 13073_2018_569_MOESM2_ESM.xlsx-ICG001_sig_0_01_1_5-Unnamed_1
Caption: For the subsequent studies, we selected CAL**2**  Tabular spreadsheet file containing both table of differential gene expression results comparing ICG-001 treatment (n = 3) versus DMSO (vehicle) control (n = 3) in HSC-3 and CAL27 OSCC cell lines, as well as the ICG-001 treatment gene expression signatures derived thereof (see manuscript “Methods”). (XLSX 4246 kb)
Genes (237): IFIT3, SH3TC2, DHRS9, NR4A3, DRAM1, KRTAP4-8, TYMS, GRAMD2B, IL7R, AURKA, HELLS, SCD, H3C12, MOB3B, CXCL8, NEIL3, PDPN, HFE, PLEKHA2, PVRIG, SAA2, CCL20, FST, GINS2, GLT8D2, KRT15, SLC28A3, TICRR, C1orf21, TM4SF1, C1QTNF3, PLEKHA7, LYPD1, TNFSF18, SEMA3C, CA9, SPAG5, SAT1, SLC1A3, PCLAF, LOXL4, RASGRP1, VGLL1, MYB, FRK, SESTD1, SKA2, NLRP7, SEMA6B, GPR87, CD14, ATP2B4, H2AC8, PIP, PADI3, CALB1, NCAPG, H3C1, POLQ, EYA1, GTSE1, EEIG2, ANXA9, H1-1, TRIM22, ANKRD22, TRAFD1, EGLN3, TNIP3, ARHGEF26, KRT14, RIGI, MMP13, LPCAT1, FRRS1, NUAK2, OAS3, SAA1, IGFL1, CDH5, SERTAD4, MID1, SERPINB4, ZNF714, SERPINB7, ANKUB1, CENPI, CXADR, SAMHD1, GBP2, DNA2, OAS1, H4C3, ITGB6, AGR2, KLRC3, NRIP1, ZNF483, KRTAP2-3, NMB, GJA1, TK1, TRIM55, CXCL1, ARHGDIB, UBE2T, IDO1, DHCR24, SLFN11, VSNL1, FLVCR1, STC1, MEIS2, ITGA4, ELAVL2, OSR2, EMP2, RARB, MKI67, MMP7, SYT16, LRG1, SMO, ALYREF, CDC25C, TNFSF10, IFI44, OASL, SERPINB3, GINS1, APAF1, E2F8, PYCARD, TUFT1, MUC4, BUB1, INSIG1, CLTRN, GSDMC, CROT, TENM2, MAMDC2, PECR, ARL14, ARRB1, PLA2R1, ZNF385A, BARX2, CES3, FAM171B, KITLG, PSTPIP2, SERPINA3, CCNG1, FTSJ3, NRIP3, S100A7A, FGFBP1, H2AC13, CNTN1, SLC2A12, CPA4, CHRNB1, NUCB2, TACC3, SPAG1, ARID5B, P3H2, TMOD1, CDKN2C, PTN, NUSAP1, NCAPH, CYP24A1, BIRC3, PLXDC2, IKZF2, OLR1, TUBB6, CTSV, STARD4, PXDN, HMGCS1, PLOD2, GPRC5B, S100A7, OLFM4, DEPDC1B, CEP162, FBN2, BST2, CD69, CNN3, FAM111B, SCNN1A, FBXO32, H2AC4, CASP10, TENT5A, DNAH11, IFIT1, S100A8, GBP4, INPP4B, SERPINB13, SLC12A2, IRS1, ARHGAP11B, PLEKHG4B, MPP1, RIN2, TLR3, MAP3K8, DIO2, POLE2, ADAMTS1, GRAMD1C, SLC38A4, S100A9, SHCBP1, RBBP8, BNIP3, BHLHE40, LGALS1, HSD17B11, CENPW, HERC5, PLAT, KIF20A, RASGEF1B, ZNF608, RFX7, KCNJ15, PGLYRP4, ANKRD2, PDGFC, CCNB2

Column: 13073_2018_569_MOESM2_ESM.xlsx-ICG001_sig_0_01_1_5-Unnamed_2
Genes (1229): SLC25A27, RAB27B, CMKLR2, SMIM14, CFB, KLK7, IKBKB, HEATR6, TULP4, ZNF608, TRIM62, SGPP2, TMEM116, ZFAND1, PTCH1, B2M, HMOX1, SAT2, POFUT2, RAB11FIP4, STAM2, CCL20, NFKBIZ, SERP1, STARD5, CTSA, KMO, KIZ, ELF3, SESN2, RAP1GAP, PTPN6, PCDHGA9, CPT1A, BMF, HS1BP3, SLC35E2B, CBFA2T2, NFE2L1, BIRC3, TRIM4, HOOK2, KRCC1, MAFB, OSGIN2, YIPF1, WASHC3, HOXB9, ZDBF2, TMEM59, SLC18B1, ACAP2, CDKN2B, TMC6, SORBS2, WASHC2A, TLR6, XPC, GNAO1, MAN2B2, KLF5, IFT27, ZNF484, TMEM260, FAM219B, C1S, NPC1, NCOA3, BAZ2B, RALGAPA1, SLC45A4, H1-0, PAPPA, CBS, TLR3, KRT6B, MGAT4B, MAP2K5, TMPRSS11E, MXD1, SLC1A4, WNT4, CASZ1, CXCL3, COQ4, CLEC2B, CBX4, KLHL5, SLC22A4, NCOA7, MR1, PPP2R5A, ALDH2, ZFAND4, JAK1, IKBKE, PLXDC1, PCDHB14, LMAN1, PGLYRP4, FANK1, SRXN1, AGTPBP1, ZNF765, TRPS1, AOPEP, ARRDC4, GOLGA2, ADAP1, ATP6AP2, TNIP3, TJP3, TRIM22, GOLPH3L, KCNJ2, ASAH1, MTHFR, TPCN1, CORO2A, HSPA5, ADHFE1, WDTC1, RRAGC, TRAPPC9, CCDC171, PIGH, BDH2, S100A8, PRSS8, TRPV1, STAT6, CYB561, PARP14, PCMTD1, LGALS3, MAP2, ATXN1, NCOA1, SEC61A1, OLR1, SETDB2, NICN1, LARP6, TMEM53, SERPINB13, FOXO1, AP5B1, S100A7A, BLTP1, TRIM29, CYP1B1, AGA, IFNGR1, RNF135, ZFAND5, NCF2, OSGIN1, TMUB2, TMEM38A, HDAC6, C1orf210, CEP120, GNG5, SMAD1, PHYH, DTX3, XCL1, NSUN7, TMEM184C, CAMK2D, ATF3, SPATA7, ZMYM5, ZFP64, RGP1, MMP15, XPOT, HSDL1, BKGD, PGAP3, CHMP4A, DRC3, RNF144B, NUPR1, ZSWIM8, LRP1, SATB2, CYP2R1, ZFAND3, PNPLA2, ZFAND2A, LURAP1L, DLX5, UFM1, EIF4EBP1, RARRES1, DYNLRB1, RNF43, SRSF8, NEK9, XYLT1, CEBPD, PGAP6, KRT15, S100A7, XBP1, ATP9A, PLOD3, CD55, GCC1, MIEN1, INHBB, F8, EPHX1, CLCN3, BRI3, CLBA1, TMC4, TRIM2, SLC7A11, BORCS7, MSRB2, TACC2, TPRG1L, TRIB1, PLD1, IL24, IFT38, ADD3, APOL6, TOB1, SCN9A, DNAJC10, ZNF766, LAMB3, CLSTN1, TOM1, MORN4, BSDC1, CEBPG, LNX2, HSPA12A, TMEM234, INHBA, PLSCR1, ERV3-1, ZNF181, TMEM35B, ANKRA2, HSD17B2, IRAK2, ZFYVE26, P2RX4, TBCC, CFAP418, HDAC5, PLPP2, PCMTD2, KCNMA1, LMO4, DHRS3, ARFGEF2, BTG1, EVI5L, TMEM255B, MBTPS1, ATG101, VAT1, TSC22D3, STEAP3, TRIB3, NT5C2, TPRA1, GOLGA5, WARS1, SNCAIP, TMED9, DNM1, NADSYN1, SLC39A8, STX5, RHOB, FAM120C, SLC3A2, DPYSL2, KLF9, GPR108, JUND, BCL6, SLC28A3, TNFAIP3, KEAP1, TMEM125, C1QTNF1, CFLAR, MON1B, APOL1, KLRC4-KLRK1, SEL1L, TNFRSF14, TLE4, FAM234A, GSAP, ABCA12, MYDGF, RNF213, ETFRF1, WIPI1, HSPB1, POR, UGT1A6, MLYCD, SLC11A2, TPP1, CREBRF, MEGF6, STEAP1, PYGB, ZFYVE1, TSKU, SH3BP2, RETREG3, CHAC1, COPG1, RAB3GAP1, BCL11B, SAA1, CIITA, IRS2, SLC2A12, PJA2, LRRK1, TMEM144, LTBP1, CCDC190, ACOT13, DMGDH, TOGARAM1, ADM2, LNP1, RAB9A, TIPARP, CCNG2, USP54, ICA1, ANKRD42, MMP2, FIBCD1, ARSA, SLC49A4, SLC36A1, DNAL1, PCDHGA12, SGSM2, SAA2, KIAA0825, FAM117B, EFNA1, PGM3, CTSD, YIPF3, KLHL24, GGACT, MID1IP1, OPTN, H2AC21, BTN3A1, FAM114A1, MSRB1, TCP11L2, WDR45, C16orf46, CLCN7, SPRY2, WBP2, REL, TMEM156, UBE2H, PCED1A, RHOD, AKR1B15, ZFP36, HLA-F, NR1D2, NBPF1, SLC22A15, FHIP2B, TMEM205, KIAA0319L, ABHD17C, NOP53, SLC25A45, JUNB, AKR1C2, IRF1, ADGRG1, IER2, KAT6B, TTC17, CPEB3, CEBPB, ADRB2, ERGIC3, ESRP1, ZER1, SSBP2, PNRC1, TRANK1, MIMS2, STEAP2, PFKFB2, TRAPPC6A, PLAUR, UBN2, ACAD10, RSPH3, ABCC2, RAB6A, VPS28, STC2, RUSF1, ORAI3, THBD, PARS2, AARS1, ING4, CCDC28A, VIPR1, CALCOCO1, RNF103, FBRS, GRHPR, MSC, PLPP5, SWI5, CPD, KLHDC7B, TBC1D17, AHR, PRR15, SERPINA1, BMPR2, SLC50A1, NDRG1, SIGIRR, ZC3H6, HSPA13, GNPTG, LENG9, BICRAL, ARTN, SMOX, NCSTN, ZNF852, KANSL1L, FRAT2, LHFPL2, TMSB4X, TRPM4, GDPD1, GGPS1, BCL3, COMMD3, ALPK1, NEO1, NUDT2, OGA, FLRT2, PHYKPL, TXNRD1, ARRDC1, TTC12, SYCE2, ARHGEF16, RALGDS, CXCL10, CLYBL, AMFR, ERLEC1, PRMT2IP, EFNA3, BHLHE40, TMEM39A, MFAP3L, KLK6, GADD45A, ABTB1, FGFR3, TBCEL, CDKL5, TSPAN31, ANTXR1, KLF4, STXBP2, ZNF516, TESK1, KMT5B, ALPP, HBP1, SLC75A1, NUB1, SCARB2, IDUA, FNIP1, MAP3K8, WDR19, EIF2S2, WFS1, PRDX5, PLBD2, SWT1, ADGRF1, FAM149B1, CLDN4, SLFN5, TAPBPL, SYVN1, SQSTM1, KDM6B, NSMAF, YJU2B, IL20, BBS1, CCDC191, GULP1, HID1, CDC25B, OTUD5, GPBP1L1, TNFAIP2, PCDHGB2, ARL8A, EEIG1, IFI30, GRN, IFITM10, SCAMP2, CTSO, FUT3, JMY, ULK1, TIMP4, LRRC49, FXYD3, FAAH2, PGLS, ABHD4, TSC22D1, ADTRP, FBXL20, CTSS, GALNT9, TSPAN7, UST, ACCS, CLEC12A, ACOX1, ZNF503, RWDD2A, HOMEZ, PXDN, FAM50B, GFPT2, PTPRJ, DSTYK, DSG3, TNFSF15, PIGT, NR4A1, COPZ2, MAN2B1, FA2H, CSTPP1, HSPA1A, SLC7A1, FADS3, SPNS1, ZKSCAN1, FBXW8, UNC5B, MMAA, ATRN, QPCTL, GAA, SYT14, HYAL1, VPS39, TMEM106B, NPHP1, DCAF10, GTF2IRD1, TBC1D20, OTUD1, TIGD6, AKR1B10, CXCL16, DRC8, DNAJB4, PTPRM, TMTC2, DCAKD, SATB1, GNS, H2BC21, MMP28, SLC7A8, SMPDL3A, RNF39, SPATA17, SH3KBP1, TTC22, MARCKS, LIN37, ZMYM2, DNAJB9, CASP9, CXCL2, ADCK1, WDSUB1, MUC1, TEX9, STON1, ARHGEF3, MCOLN3, PPCS, MARCHF8, RDH10, OCLN, RNASE7, GAB2, ASS1, PORCN, PCDHGA10, HMBOX1, WASHC2C, PAM, BLVRB, OS9, PARD6B, ZBTB10, KLF11, ATXN3, THBS3, KLF6, CTBS, KDM4C, CBLB, FUCA1, P4HA2, HSPG2, DENND6B, MAP1B, UTY, HBEGF, CLN3, METTL6, TMEM106A, PLAAT2, DNAJC16, GCLM, PLA2G4C, CFAP69, SPPL3, ESCO1, FBXL17, MOB3C, AHNAK2, ZBTB20, TMEM150A, TM9SF1, IL10RB, WNT10A, TMEM250, TRIM74, SLC16A5, PPARA, HEY1, CYP4V2, SLC47A2, DDIT3, NIBAN1, ARHGEF2, BRAF, LZTFL1, CIZ1, GALNS, PHF21A, CHD2, C5AR1, BHLHE41, EPHB3, C12orf57, SCAMP4, GPX8, ADCY7, SSPN, CYSTM1, EGR1, ZNHIT1, DUSP4, ZC3H12C, ESYT1, SEL1L3, ARRDC3, WDR25, HADHB, ASNS, DRAM2, PRKAB1, RPS6KA5, EBI3, EDEM3, PDGFA, HPS1, OSBPL2, RNF19B, ULBP1, SAMD12, ZFP57, TBC1D9, SLITRK6, REEP6, APBB3, ZCWPW1, VAMP2, NR1H2, GPX2, SPIRE1, CCNDBP1, RNF146, CREB3L2, ZNF117, SLC66A1, SEPHS2, PRKCSH, SMARCA2, NIT1, GABRE, TRAF1, SLC2A13, SUMF1, CES2, GPNMB, PMAIP1, TBC1D12, SLC29A2, CCPG1, PTGER4, CLDN16, NBR1, PCSK1N, CCDC97, MAFG, ZNF277, SDR16C5, CYP4F11, ANKK1, ADAM12, LRP10, CAPG, PRSS22, SNCG, CDK2AP2, RELB, SHMT2, IGIP, ID1, PPP1R3E, PIP4P1, CSTB, FOS, PIK3C2B, RETREG2, TCEAL4, LCA5, SLC17A5, KRT7, UBE2Z, PRNP, TXNDC11, ZFP90, STYXL1, PCLO, SERTAD3, FAM151B, PPP1R15A, IL6, DEXI, MOCOS, CLDN1, MYRFL, PNPLA8, H2BC5, GSR, STAT2, IL20RB, CTF1, NINJ1, SUSD2, TLN2, MED18, COX5B, FTH1, ARHGEF37, VPS8, WDR13, SERPINE2, TNRC6B, SLC10A5, AVPI1, SLPI, USP19, CHMP1B, TTLL1, SPAG7, PSMB10, TMEM167B, CDKN1A, PSAT1, PRDM1, ARSK, NTN4, PGD, SLC29A3, PPM1H, IMPACT, SELENOS, KYNU, PANX2, YPEL5, SPPL2A, ZNF564, CLMN, ST6GALNAC2, ZSCAN21, TPRG1, TRAPPC6B, PDE5A, CDK19, LARP1B, PRSS16, SLC37A2, SEC24D, HES1, PMEPA1, MBD6, CDH4, ACVR1, SOCS3, SMCR8, CDK18, MEF2A, MDK, VEGFB, GFPT1, PTGES, KITLG, GMPPA, NUCB2, SLC9D1, AKR1C3, ZBTB21, SLC6A9, GABBR1, DBP, LHPP, CTDSP2, PDP1, SMIM26, C1RL, CRBN, SLC16A13, BBS4, GPCPD1, MXI1, ZNF319, DNASE2, RNF185, NOXA1, HIVEP1, ADAM17, DDR1, TMED10, TRADD, PLAG1, GSDMB, FOXRED2, TMEM268, EFNA5, ELAPOR2, ASIC3, ENTPD5, SRD5A1, TIMP1, EDEM2, SLC35D2, SEC11C, KHNYN, SLU7, IGF2R, RAB38, GATA6, TSTD1, NEU1, GDE1, UGDH, GTPBP2, PLEKHM3, NEIL2, BTBD9, DNAL4, PCDHGB4, PLPP3, SIPA1L1, C2, MANBA, PTGR1, STAT5A, PGPEP1, ZMIZ2, SOD2, MIA2, GDF15, CYBRD1, TESK2, WASHC5, PCDH1, KLHDC2, SAMD9L, VEGFA, PEX13, CFAP263, DUSP16, FLCN, SERINC5, ZNF706, KLHL28, SLC4A11, PTPRR, JUN, MANBAL, PNMA1, ALDH6A1, SECISBP2L, CASK, TMEM86A, TXNIP, TAPBP, SERPINB2, SLC35A5, C1orf56, IFI16, ATG14, MN1, KIAA0232, LAMP3, PGGT1B, GPR107, YIPF4, TBCK, IL6ST, SCPEP1, EPB41L1, ARB2A, MKNK2, MORN1, COXFA4L2, NFKBIA, CFAP53, VPS11, DUSP1, FBXO16, FUT2, SORL1, CPEB2, WHR1, ITGB2, NECTIN4, ATF6, ABCG1, FKBP9, GOLGB1, C3, RALGPS1, BCAS3, CXCL8, TMEM238, CDNF, RRAGB, RBM4B, CDC42BPA, FRAS1, NFE2L2, SMIM19, FYB1, PTPRF, LCN2, CD63, BBLN, ATP6AP1, FZD7, ALG2, FAM220A, LTBP3, RIPK1, MAP1LC3B, AKR1B1, FOXA1, CHD6, KLK10, CCDC146, LACC1, MVP, ANAPC16, UBE2B, IL1RN, AGR2, BBS9, SERINC1, ECH1, SLC38A7, DET1, BEST1, FAM174A, ECI1, EDIL3, SECTM1, ZNF770, RPS6KA2, HERPUD1, RUFY1, AHRR, ARFGAP3, SOS2, LAMB2, PLAC8, MEF2D, RBM23, ARHGEF9, HMGCL, NCOA2, ATOSA, AGPAT2, FYRD1, PARP4, COL5A1, ZRSR2, TEC, FLG, CARF, ERN1, ZSWIM5, CMTM8, VLDLR, BEND6, GLMP, ULK4, HLA-B, AGO4, RCOR3, ABCA1, APPBP2, CLN5, GSE1, ARHGAP32, RNPEPL1, SIRT5, RIPK4, DDIT4, TAS2R4, ARHGAP26, DAPK1, ATP7A, ERO1B, TBC1D22B, ZXDB, DNAJB2, ITPR3, ZP3, SCNN1A, LRIF1, PLPP6, SLC33A1, UPP1, DORIP1, TSPYL2, TTC14, RAB40C, ARHGEF4, BRWD1, RXRA, P4HTM, RNF170, PABIR3, METRNL, KDM7A, HOXC6, OSCP1, HEXA, CELSR1, WFDC2, BBS2, PEPD, VASN, RIT1, IGFBP3, C19orf73, SLC67A1, NFIL3, UBE2D4, GAREM1, PLD3, LDLRAD1, TUBE1, RNASE4, CLU, KMT2E, DUSP22, PCK2, IFT20, CCDC7, RBCK1, SLC35F5, WDR31, CITED2, IRF9, SYT1, ZEB2, SLC44A5, ZFP69B, PUS10, SC5D, ALOX5AP, SLC8B1, KIF13B, ABCB6, CADPS2, TBL1X, OPN3, ICAM1, CCNL1, SND1, CACNA2D1, CALCOCO2, CLIP4, LDAF1, IDH1, ERAP1, ZNF664, GSN, PTPRU, NPC2, UVRAG, CYP1A1, GRIP1, SOX2, ALS2CL, CHCHD10, HOXC4, FOSL2, AMT, GCLC, ABCC3, TIMP2, SYBU, FLOT1, SLC26A6, PFN2, DYSF, SUSD6, KLRC3, COG8, MIA3, CCDC122, SLC38A10, SLC52A1, SH3PXD2B, NBEA, AKR1E2, ZNF362, FAM43A, RTL6, RHOF, LAMA5, NMRK1, DENND4C, KCNG1, PSAP, MILR1, NBPF3, DDX59, NDUFS8, DOP1B, FBXO32, TCTN1, IRF2BPL, REPS2, KLF3, LLGL2, MTFR1L, HSPBAP1, HSF4, EDEM1, HINT3, RIOK3, MYLK, PLAU, GRB7, DUSP3, FOXO4, MCTP1, CLDN9, TRIM38, DGLUCY, TPBG, MARF1, SLC1A5, PSEN1, CNNM2, ANXA4, STX8, METTL25B, AHCYL2, AZI2, ECM2, TGIF1, GNPDA1, CDH13, CDKN1B

Column: 13073_2018_569_MOESM2_ESM.xlsx-ICG001_sig_0_01_1_5-Unnamed_3
Genes (1160): OAS3, ZYG11A, TENM2, TAF5, MFAP5, ENOPH1, SERTAD4, FASTKD3, P2RY2, NUP93, CTSE, ERLIN1, UAP1, FSCN1, IPO9, PLK4, EIF5A2, FGFBP1, RBMS3, STRN3, HERC5, KIF4A, FHOD1, KAT2B, FILIP1L, MRPL47, DSN1, CLSPN, PEX3, MIS18A, OIP5, GINS4, SFPQ, HAUS4, EIF5B, SLC16A9, NHS, GPSM2, NGF, PRPF19, UACA, MBNL3, CMSS1, CIP2A, CD177, NCEH1, PRKAG2, MPDZ, MGAT5B, MAP3K5, SERPINF1, S100A2, SEPTIN7, FIGN, SLFN13, PXN, DCBLD2, CORO1C, PCLAF, GPR3, PTPRE, TWSG1, PTGS1, FZD2, HAUS8, NUDT21, CENPW, DDX46, H1-5, FAM133A, CTPS1, TCF7L1, GINS2, KCNQ5, HELLS, TMEM92, SPC24, RPL37, GEN1, RAD51AP1, MANSC1, STAMBPL1, POLQ, HJURP, HSPA2, MB21D2, GEMIN5, FERMT2, SUV39H1, DBF4B, FHDC1, CEP43, DZIP1, RGS10, SERPINE1, CDKL1, ENSA, AGPAT4, INPP5F, EIF4E, GBP1, PAQR5, GMPS, MRPL39, OAS2, C1orf198, TOMM34, SNX4, E2F1, LEPR, CENPI, ARHGAP29, CKS1B, AADAT, STARD13, CCDC80, NSUN2, NABP1, FAM216A, PRPF4, SMS, ANAPC15, MRPS7, MYBL1, XYLB, IPO4, CYP27B1, MAMDC2, ISM1, DTYMK, PCMT1, LAD1, PI4K2B, NASP, LRP4, MRTO4, PRKDC, RNASEH2B, RELT, RPS26, CFL2, SOAT1, MFAP2, ZNF530, MCM5, C1QBP, CHRNA5, RASSF10, SCD5, ELK3, NACA, SDK1, VSIG1, CCN1, APOLD1, SKA2, RPF2, ELOVL5, TCF19, HSPA14, TRIP13, CORO1A, TACC3, SKA1, NCAPH, CTNNAL1, XRCC6, SLC4A7, SLC25A13, TIPIN, TCERG1, LAPTM5, LSM2, SESTD1, CALD1, SIMC1, CSTF3, TSR1, PPP4C, TFDP1, HRAS, FRMD5, BRIP1, MYO1E, CHRNB1, GLS, CAVIN1, FANCI, FAM222A, RPAP3, ATP11C, DOCK4, GLIPR1, HMMR, EIF3B, SLIT2, NCAPD2, PLXNA2, CYRIB, TROAP, CENPL, DRAP1, CASP3, MARCKSL1, RFLNB, MEMO1, TP73, TIMM10, NOP2, SPDL1, FLNC, GALNT2, AURKB, MRPL2, SMTN, POLR3H, ABCE1, PPP2R5D, TBC1D2, NT5E, SPRY1, WDR76, RILPL2, BCCIP, TRMT6, ZC3H7B, ZNF367, NEK2, PMP22, CDC25A, EXOC5, H3C12, MLX, SEC14L2, DEPDC7, TGFA, PSMC3, C8orf33, TRIM14, SLC39A10, METAP1, VGLL1, FAT4, SLC45A3, CDC20, ACKR3, NDUFAF8, USE1, MRPL12, RIN1, PAICS, SLCO1B3, POLA1, TBX19, LRR1, SMYD2, PSMC3IP, KNSTRN, KLHL13, MYBBP1A, SLC48A1, TGFBR3, LYAR, VRK1, CHERP, HSD17B11, SNX10, SYT16, NME1, KNL1, TIMM13, CCNE1, TRIB2, PSIP1, PWP2, CDC7, LPAR3, RIPOR1, RAD54B, FANCG, MTHFD1, ACSL4, EMP1, AP4M1, PFAS, RAD18, UQCC3, MTR, CKAP2, POLR3G, PIMREG, PPA1, DPYSL3, RRP15, TOPBP1, KIF18A, LIG1, SERPINB7, HAUS7, RACGAP1, RAPGEF3, PLEK2, UBR7, ANTXR2, ECT2, WWC1, CHEK1, ST3GAL5, PLS3, ASF1B, DLL1, KCNH3, SRSF7, CROT, MARCHF4, NCAPG, SQLE, NAA15, SEH1L, GPATCH4, AURKA, DEGS1, UTP6, DDX23, ADCY3, INCENP, OSR2, SCML2, ASPM, SCLT1, WNT3A, TAF9B, GADD45GIP1, PROCR, CHAF1A, SACS, KIAA0040, MACC1, BUB1B, NOL6, DCTPP1, FERRY3, GJB6, NLE1, LMNB1, NCAPD3, EMP2, PLS1, LBR, ORC1, PLAT, SLC25A10, ATAD2, PRDX2, RASA3, TRAF2, RPL32, SRSF10, CDK6, SSX2IP, RAD54L, ACTN1, RPL6, KANK2, TAF1B, GLO1, ARID5B, KPNA2, GSDMC, IGFL1, HMOX2, SH2B3, ALYREF, FAR1, UCHL5, E2F3, AMD1, NUCLEOLIN, KIF18B, FBN2, TPX2, POLR1G, LEF1, IFI44, NPM1, SLFN12, CDKN2C, UHRF1, NUSAP1, SNRPA1, SCARA3, MAP2K1, MICAL2, CEP128, EVA1A, PAG1, IMPDH1, HDGFL3, NR5A2, DUSP14, NIPAL1, RAN, HMGN2, B4GALT6, TK1, BRI3BP, KIF22, KNTC1, KIF2C, PRXL2A, MACF1, MYB, CAP1, GJA1, WDR54, MTFR2, TMEM64, NEMP2, EEA1, TIAM1, SHB, LDHA, HNRNPD, ADD2, TPST1, CAV1, H3C8, NHSL2, EIF5A, NOP16, SCFD2, RMDN3, MRGBP, SPIN4, UPK2, ST3GAL1, CENPK, FDPS, TRIM24, PDSS1, SH3PXD2A, TUBB4B, FASTKD4, CNTNAP3, MED30, H2BC14, MTAP, VPS25, NOLC1, NDC1, ANKRD22, NUP107, PCNX1, GJC1, PLA2R1, PRKCH, SNRPD1, CENPF, GART, APAF1, ERP27, ESD, STN1, IL17RE, COL8A1, TAFA3, SUCLA2, JPH1, TMEM154, CCDC88A, PLEKHA2, POLR1E, ZWILCH, FANCM, ANP32E, DLGAP5, CDC25C, ALDH1B1, SNX7, TONSL, SLCO1B1, ANLN, SETBP1, TUBB, XRCC2, TRA2B, CENPE, SFXN2, NETO2, SASH1, SUPT16H, CYP51A1, FBXL6, THUMPD2, ACAT2, MCUB, GGH, SLFN11, RASAL2, RUMY4, PRR5L, SLC25A32, PLEKHG3, CTSV, GM2A, EBNA1BP2, TNS4, SEMA4A, DIAPH1, SIVA1, ESPL1, RBM24, LDHB, CDKN3, LIMA1, PIGW, ASAP1, POLE2, GTSE1, COTL1, CCDC34, ZWINT, CCBE1, HNRNPAB, RRP1B, PRIM1, CCHCR1, SACK1D, PPP2R3A, HASPIN, LSM3, MAP3K20, FIGNL1, SHCBP1, PRELID2, TRAIP, AGFG2, CBFB, SMC4, DDX39A, RPIA, BIRC5, H4C16, U2AF2, SH3BP1, AGO2, RNF182, SORD, ITPRID2, FAM111B, AOX1, TTK, UCK2, TSLIG3B, MIX23, MELK, GPAM, AURKAIP1, POLE, THSD1, FJX1, PRPS1, ARL6IP1, XDH, DGKH, DPF3, RIOK1, CHD1L, PSMG1, RPL29, KIF20B, RFC1, URB2, NAV2, TOMM5, HNRNPL, APIP, TDP1, WDHD1, ARL4C, CHST14, MON1A, MT1E, EFTUD2, ARRB1, ENC1, HAS3, PODXL, RBL1, FST, FKBP5, TYMS, ATAD3A, NRG1, DNA2, CDCA4, CCNB2, COBLL1, GOLIM4, WDR43, SMC2, SKA3, BMAL2, RFC2, SYNM, ACD, UBE2C, IL4R, ESCO2, PSRC1, TUBA4A, MEX3D, BZW2, CCNE2, CDCA7L, KIAA1586, ABCC4, PHF19, PRR11, NOC4L, DKC1, JAG2, CBX3, TOMM40, SACK1A, EME1, CKAP2L, BDKRB2, NCAPH2, TOP2A, CLTRN, SLC25A15, VEGFC, SH2D5, FRMD6, CCDC85C, MRPS9, ATP6V1D, CENPQ, TUBA1C, CAB39, SPAG5, KIF4B, LHX1, CCNG1, C1orf21, NGFR, POP1, SGO2, STYK1, GSTCD, ALDH9A1, GMFB, HNRNPA2B1, CDK1, UCHL3, SNRNP25, NAT10, UBASH3B, MRPL1, PARL, ABCB10, TEX30, CCNA2, CENPP, ELL2, SAMD4A, FUS, SNX5, FBL, CHAF1B, PLCXD1, STX2, CYB5A, INPP4B, UGP2, EFHD2, TSR2, TMC7, PARP1, CFAP119, SPAG1, TPD52, ZNF860, URB1, NUAK2, NKRF, ZNF704, KIF11, ARHGEF39, PPP1R14C, SMYD3, METTL8, NCS1, PRKD3, C18orf54, BNC2, NBEAL2, TENT5B, MCM4, NME4, ORC6, CLIC3, EFNB1, SKP2, GALNT18, FOSL1, NCOR2, WDR77, ASCC3, RPL26, FEZ1, ARSJ, ARHGAP11B, NCAPG2, CCNF, STMN1, SUV39H2, SPATA13, SRRT, FANCA, MAGOHB, NEDD4L, AGMAT, FAM24B, MOXD1, WDR5, RANGAP1, CSE1L, DUSP7, DONSON, DIAPH3, CAND1, GRWD1, CHN1, DDIAS, GRK5, RHOBTB2, H2AC15, PNP, TEAD1, TUBB6, POLD1, BMP2K, PLCG1, FAM81A, NUP37, DNAJC6, EZH2, KRT14, DHX15, SGO1, HERC3, BAP1, DHCR7, MPHOSPH9, NAV3, PKMYT1, STK39, CALML4, SEMA7A, MFSD2A, BLM, EPN3, CENPO, CCNB1, RASA2, GAS2L3, SNRNP48, SKIC8, SRSF1, ARHGAP23, CAP2, ELAC2, PHLDB2, SLC29A1, TRMT2A, RRAS2, PSMD12, HAUS1, AP1S3, NOCT, VCL, FIRRM, TDRD7, SMAGP, ETS1, MTBP, ACSL5, TTF2, DNMT1, MYH9, H3C11, DBNL, DEPDC1B, ANXA9, FAR2, RPL36A, MCM8, KREMEN1, MSH2, ITGA2, RAI14, HABP4, INSIG1, TRAF5, BARD1, DCLRE1B, SEPTIN11, WNT5B, PLK1, KCTD3, PBK, MCM3, RRM2, IFFO2, LAMB1, PBX3, SMARCD1, PPP1CC, FEN1, RSL1D1, SPC25, PRDX3, FMNL2, CEP70, UNG, CEP135, BCAM, MPP1, CCT5, CCDC18, LTV1, DTL, NUDT15, CDK2, NUP85, RBPMS, PRPF38A, IL7R, SERPINB5, MRPL9, LMNB2, PHTF2, SRPX2, AKAP12, RFWD3, PRKCQ, RUSC2, POGLUT3, SMC3, CDCA8, PRIMPOL, UPK3B, ACER3, APEX1, DHCR24, CNTN1, CENPA, MAD2L1, TMPO, RBM14, LDLR, PEAR1, TPM4, IQGAP3, SLBP, ARHGAP18, INSYN2B, TUBGCP4, TRIP10, SMURF2, FAABTP, PPRC1, ACAT1, DENND1B, EML5, EFEMP1, HNRNPM, TAF5L, DLK2, RRP7A, C4orf36, CDC6, GRPEL1, KIRREL1, IRS1, COL12A1, CNTNAP3B, MCMBP, MCM10, NEXN, HEATR3, C19orf47, EHD1, FOXM1, BLMH, PDLIM2, UTP11, SHISA2, G2E3, FMNL3, RFC5, FRMD4A, HMGA2, MAP7D3, HMGB2, SLC19A1, DDAH1, CEP55, EMG1, MRPL15, FXN, ANKRD2, CBLC, TSPAN5, RFC3, KIF23, KIF14, CDT1, MND1, FANCL, STIL, KIF20A, LPGAT1, EPB41L2, ATRIP, KRT5, NMU, NDC80, MMS22L, H2AC4, TCOF1, RFX5, BRIX1, NLN, TICRR, LRCH1, PINX1, TRIM34, CBX1, PUM3, TGIF2, MNAT1, NOG, NUP155, MYBL2, SMC1A, CIT, MOCS2, CDCA5, RPS14, EXO1, RTTN, DKK3, SNRPF, UMPS, PUDP, NME7, CEP57L1, ISG20L2, SAMHD1, CCND2, PDLIM7, CDC45, KLF7, CCT2, NAGA, RGS2, TMPRSS4, FASN, RASGEF1B, CCND3, OLFML3, CRABP2, CALM3, ARHGDIB, SLC16A2, SSH2, LAS1L, MCM2, HAUS2, DKK1, SAAL1, CNTRL, CALB1, NSD2, NT5DC2, RUVBL2, PARM1, BUB1, CDCA7, NEIL3, RCL1, DNMT3B, IVNS1ABP, DENND2A, LPCAT1, CPA4, PLCH2, RAD21, C4orf46, P3H2, NMT2, AGPAT5, ENY2, DOCK10, SERBP1, GRAMD2B, MOB3B, CASP8AP2, CD83, DSCC1, NPR3, UTP20, SLCO4A1, PKP2, UBE2T, MKI67, ZFP1, CCNC, RAD51, ADAMTS1, KATNAL1, CYP24A1, TUBG1, BMS1, CNN3, COL4A6, NR2F2, VARS1, HADH, MYH10, SLC8A1, H2AX, FAXC, SLF1, PDK1, FBXO5, JPH2, SFXN1, MALT1, CCDC138, RRM1, RMI1, VSNL1, NUF2, TGFBR2, SOX7, MICAL3, THOC1, GINS1, STARD4, WDR3, TRMU, PRPS2, USP1, MCM6, CDCA3, INF2, ELAVL2, LRRC7, NECTIN3, NPNT, THBS1, EIF2B2, E2F8, TRHDE, AP4B1, SYNCRIP, RTKN2, PARP2, LRRC45, CNN2, DEPDC1, FRYL, TMEM97, NAA50, UGT8, CHAC2, BORA, MSH6, EPHA2, SLC25A19, SFRP5, EHD4, GMNN, TMEM201, CAD, CYYR1, AJAP1, ZNF534, CDCA2, RCAN3, ASPH, ZHX3, RTKN, TMEM71, IKBIP, NEK6, IL36R, ROR1, LRRC8C, ADGRG6, TEAD4, HPRT1, ARHGAP11A, LGALS1, KIFC1, MECOM, TBC1D1, TMEM40, FLVCR1, DIPK1A, CKS2, CCP110, PPAT, ERI1, LOXL3, EEF1AKMT1, AEN, UTP4, ERCC6L, MYEOV, MAP2K3, HMCES, NOM1, GNB4, SEMA3A, H4C13, KIAA1549L, PDCD1LG2, ARHGAP25, MRPL16, CENPU, JAZF1, GASK1B, LSM6, PCNA, FANCD2, DDX55, NOP56, PRC1, GPR180, RFX7, MNS1, TFPI2, TPM2, IFI6, ATAD5, GEMIN4, LOXL2, PSPC1, PNO1, BICC1, NUDCD1, SET, GPD1L, TNFRSF10A, GATAD2A
